Paper: PMC6186926
Gene lists read by software from the paper's tables and supplementary files (Rummagene). Names were converted to human gene symbols, whatever the organism studied; row order is not kept.

Column: jos-2018-00962.nxml--Illumina_Beadchip_450K
Caption: five candidate genes were selected. All five genes were upregulated via promoter CpG hypomethylation (**Table 1**)  Differentially expressed genes with differentially methylated CpG sites in endothelial colony forming cells from patients with moyamoya diseaseTarget ID (Illumina 450K)APODFAPLITAFNUPR1SORT1
Genes (5): APOD, FAP, LITAF, NUPR1, SORT1
